Source: Rummagene, which extracts columns of genes from supplementary tables. Genes are given as human symbols even where the study used another organism, and not in the table's order.

Genes (5): AMFR, CAVIN3, HSP90AB1, ISOC1, SNRPB
Column: 43556_2026_551_MOESM2_ESM.xlsx-S3-Unnamed_172

Genes (5): CDKN1B, LRG1, NADSYN1, P2RY14, RPL34
Column: 43556_2026_551_MOESM2_ESM.xlsx-S3-Unnamed_173

Genes (5): INHBB, KRT15, MTHFD2, SRPK1, STAT3
Column: 43556_2026_551_MOESM2_ESM.xlsx-S3-Unnamed_174

Genes (5): BHLHE40, MAD2L1, NCOA3, P2RY6, WEE1
Column: 43556_2026_551_MOESM2_ESM.xlsx-S3-Unnamed_175

Genes (5): CALB2, DHX15, HLA-A, PRDX4, RGS19
Column: 43556_2026_551_MOESM2_ESM.xlsx-S3-Unnamed_176

Genes (5): FASN, GATM, IL6, MCM4, PHF5A
Column: 43556_2026_551_MOESM2_ESM.xlsx-S3-Unnamed_177

Genes (5): CHPT1, FASTKD4, GZMA, RPS5, ZMAT3
Column: 43556_2026_551_MOESM2_ESM.xlsx-S3-Unnamed_178

Genes (5): CCT7, IFNAR2, MYBBP1A, RHOD, SHMT1
Column: 43556_2026_551_MOESM2_ESM.xlsx-S3-Unnamed_179

Genes (5): CD74, ELOVL5, HDGF, PRPS1, SLC60A1
Column: 43556_2026_551_MOESM2_ESM.xlsx-S3-Unnamed_180

Genes (5): DIAPH3, DYNLT3, P2RY2, RAPGEF6, RPS6
Column: 43556_2026_551_MOESM2_ESM.xlsx-S3-Unnamed_181

Genes (5): ABLIM1, CASP4, FOSL1, NUP153, SNRPB2
Column: 43556_2026_551_MOESM2_ESM.xlsx-S3-Unnamed_182

Genes (5): FAS, GPX2, PSMC3IP, PSMC4, SOX3
Column: 43556_2026_551_MOESM2_ESM.xlsx-S3-Unnamed_183

Genes (5): CDC20, LPCAT4, OGFR, SLC24A3, XRCC6
Column: 43556_2026_551_MOESM2_ESM.xlsx-S3-Unnamed_184

Genes (5): ARL4A, BOK, PNN, RAB17, TUFM
Column: 43556_2026_551_MOESM2_ESM.xlsx-S3-Unnamed_185

Genes (5): BASP1, HUS1, MAST4, RRP9, SRI
Column: 43556_2026_551_MOESM2_ESM.xlsx-S3-Unnamed_186

Genes (5): CDC45, KCNK5, LYSMD2, RBBP7, TCIM
Column: 43556_2026_551_MOESM2_ESM.xlsx-S3-Unnamed_187

Genes (5): CSF2RB, ELF1, FUT2, PDS5B, TYMS
Column: 43556_2026_551_MOESM2_ESM.xlsx-S3-Unnamed_188

Genes (5): HLA-DQB1, ILF2, NOP56, RPS6KA2, ST3GAL5
Column: 43556_2026_551_MOESM2_ESM.xlsx-S3-Unnamed_189

Genes (5): ARL14, C1R, ISG20L2, MXD3, VDAC3
Column: 43556_2026_551_MOESM2_ESM.xlsx-S3-Unnamed_190

Genes (5): CASP3, IL6ST, IMPDH2, PHLDA2, PPP1R8
Column: 43556_2026_551_MOESM2_ESM.xlsx-S3-Unnamed_191

Genes (5): CMKLR1, GSPT1, HCAR2, SF3B3, SYNGR1
Column: 43556_2026_551_MOESM2_ESM.xlsx-S3-Unnamed_192

Genes (5): CDKN2A, NFKBIA, NOP16, SH3BP5, ZNF703
Column: 43556_2026_551_MOESM2_ESM.xlsx-S3-Unnamed_193

Genes (5): AK2, ALDH3B1, SOCS3, SRSF7, TMT1B
Column: 43556_2026_551_MOESM2_ESM.xlsx-S3-Unnamed_194

Genes (5): CIT, FFAR4, GNL3, ST8SIA4, THSD4
Column: 43556_2026_551_MOESM2_ESM.xlsx-S3-Unnamed_195

Genes (5): CLIC3, EXOSC7, GCNT1, ING3, XCL1
Column: 43556_2026_551_MOESM2_ESM.xlsx-S3-Unnamed_196

Genes (5): ARL4C, IL2RB, JPT1, MRPL23, NXT1
Column: 43556_2026_551_MOESM2_ESM.xlsx-S3-Unnamed_197

Genes (5): NAV2, POP7, RAD23B, RALGAPA2, VAMP5
Column: 43556_2026_551_MOESM2_ESM.xlsx-S3-Unnamed_198

Genes (5): GJB3, IL18BP, RPS10, RRP12, SYNCRIP
Column: 43556_2026_551_MOESM2_ESM.xlsx-S3-Unnamed_199

Genes (5): ADCY1, CLDN4, EIF2S1, PHB1, ZNFX1
Column: 43556_2026_551_MOESM2_ESM.xlsx-S3-Unnamed_200

Genes (5): ARID5B, DDX21, DHCR7, LYAR, S100A14
Column: 43556_2026_551_MOESM2_ESM.xlsx-S3-Unnamed_201

Genes (5): APOL6, CYC1, MICB, PAN2, S100A4
Column: 43556_2026_551_MOESM2_ESM.xlsx-S3-Unnamed_202

Genes (5): AKAP1, NOXO1, PABPC1, SPC24, STAT4
Column: 43556_2026_551_MOESM2_ESM.xlsx-S3-Unnamed_203

Genes (83): ABCA12, ABCA5, ABCB1, ABHD12B, ACE2, ACSL5, ACTBL2, ADAM22, ADAMTS6, ADGRG6, ADGRG7, AGMAT, AKR1B10, AKR1C2, AKR1C4, ALCAM, ALDH1A2, ALDH1A3, ALG10B, ALPK2, AMY2A, ANGPT1, ANKRD18B, ANKRD20A1, ANKRD22, ANTXR1, ANTXR2, ANXA1, ANXA10, ANXA3, APOBEC1, APOBEC3B, APOBEC3C, APOH, ARHGAP29, ARHGAP42, ARHGDIB, ARHGEF26, ARHGEF35, ARRDC4, ARSJ, ATL1, B3GALT2, B3GALT5, BIRC3, BRINP3, CADPS, CALB2, CAMK4, CARD6, CCDC175, CCL20, CCND2, CD109, CD55, CD74, CDA, CELF2, CHST11, CLEC2B, CLGN, CLIC5, CNTN1, CROT, CSMD3, CST7, CXADR, CXCL2, DCBLD2, DEFB4A, EMP1, ENPP5, F5, GCG, GNAI1, GPR65, HACD4, HSD17B2, S100A14, TACSTD2, TMEM154, TNS4, UCHL1
Column: 43556_2026_551_MOESM2_ESM.xlsx-S6-Unnamed_4

Genes (98): ABCB1, ABCC2, ACE2, ADAM22, ADAMTS6, ADGRL2, ADH6, AK7, AKR1B10, AKR1C2, ALDH1A3, ALG10B, AMY2A, ANGPT1, ANKRD1, ANKRD18B, ANKRD22, ANKRD40CL, ANO6, ANTXR1, ANTXR2, ANXA1, ANXA10, APOBEC1, APOBEC3B, APOBEC3G, AREG, ARHGAP29, ARHGAP42, ARHGDIB, ARHGEF26, ARHGEF35, ARRDC4, ARSJ, ARSL, ATP10D, ATP6V1C2, ATP8B1, B3GALT5, BCAS1, BLNK, BNIP3, BRINP3, BTC, CADPS, CALB2, CAMK4, CAPS2, CASP1, CC2D2A, CCDC146, CCDC175, CCDC198, CCDC88A, CCL20, CD200, CD36, CD55, CDS1, CEACAM5, CEACAM6, CELF2, CGAS, CLDN1, CLEC2B, CLEC3A, CMBL, CNTN1, COCH, CP, CPA4, CRPPA, CXADR, CXCL2, CYP39A1, CYP4F11, DDX43, DEFB4A, DEFB4B, DENND2C, DSC2, EMP1, EPHX4, FAM184A, FAM3B, GBP3, GCG, HACD4, HCN1, INA, LRIG3, MBOAT1, MT1A, NRP1, OXGR1, PIWIL1, POPDC1, TNFSF15
Column: 43556_2026_551_MOESM2_ESM.xlsx-S6-Unnamed_5

Genes (115): ACE2, ADGRF4, ADRB2, AKR1C2, AKT3, ANKRD18B, ANKRD20A1, ANKRD22, ANO6, ANXA1, APOBEC1, APOBEC3B, APOH, AREG, ARHGAP42, ARHGDIB, ARHGEF35, ARRDC4, ARSL, ATP10D, ATP11C, B3GALT2, BEND7, BIRC3, BLID, BLNK, BLVRA, BMP7, BNIP3, BRINP3, BTNL3, C4BPB, C5, C8orf88, CAB39L, CADM1, CADPS, CADPS2, CALB2, CALCRL, CAMK4, CAPN8, CATSPERB, CCDC146, CCDC198, CCDC68, CCDC80, CCL20, CCND2, CD200, CD55, CD74, CEACAM1, CEACAM5, CEACAM6, CEMIP, CFL2, CGAS, CHGB, CHST11, CLDN1, CLEC3A, CLIC5, CLRN3, CNN3, COL12A1, CP, CST7, CXCL11, CXCL8, CYP3A5, DEFA6, DEFB4A, DEFB4B, DOCK8, DPP4, DSC2, DSG3, EDN1, EGF, EHF, ELOVL2, EMP1, ENAH, ETV5, F3, FAM3B, FAS, FGF9, FOS, FRK, GBP3, GDA, GLRA2, GNE, GPRC5A, GSTA2, HBE1, HCN1, HHIP, KCNJ3, KCNQ5, MCTP2, MUC12, PAK6, PCDHB16, PLAGL1, PLCB4, SLC19A3, SLFN11, SORBS2, SYTL5, TRIQK, TSPAN1, UTS2
Column: 43556_2026_551_MOESM2_ESM.xlsx-S6-Unnamed_6

Genes (119): AKT3, ANKRD18B, APOBEC3G, ARHGAP42, ARHGDIB, ARHGEF35, ARRDC4, ATP6V1C2, B3GALT2, B3GALT5, BCAS1, BHLHE41, BIRC3, BLNK, BMP5, BNIP3, BRINP3, BTNL3, CADPS2, CALB2, CALCRL, CAMK4, CAPS2, CAV2, CCDC146, CCDC68, CCDC88A, CCL15, CCL20, CCN1, CD109, CD200, CD55, CDH1, CDH6, CDHR1, CEACAM5, CEACAM6, CEL, CELF2, CGAS, CGB5, CHRM3, CHST11, CKMT1A, CLDN1, CLGN, CLIC5, CNN3, CNTF, CNTN1, COCH, COL12A1, COL8A1, CP, CPLANE1, CTAGE6, CTSS, CXADR, CXCL3, DDX60, DEFA6, DEFB4B, DENND2C, DNAI3, DPP4, DSC2, EGF, EIF1AY, ELOVL2, ELOVL7, EMB, EMP1, ENPP3, ETV5, FAM3B, FARP1, FAS, FGL2, GABARAPL1, GALNT5, GBP3, GCG, GNAT3, GNE, GOLGA8B, GPRC5A, GPX3, GSTA2, GSTM1, HCN1, IL2RG, ITPR2, KLRK1, LEPR, LURAP1L, MATN2, MBOAT1, MYOF, NALF1, NIBAN1, NRP1, NTN4, PARP6, PHYHIPL, POPDC1, PRAC1, PROM1, RAD51C, RPS6KA6, SACK1B, SEMA3E, SGCE, SYTL5, TMPRSS11E, TRPM6, TSPAN1, VEPH1, ZBTB20
Column: 43556_2026_551_MOESM2_ESM.xlsx-S6-Unnamed_7

Genes (118): ARHGEF35, ARRDC4, ARSJ, ATP10D, AZGP1, BCL2A1, BHLHE41, BMP7, BNIP3, BRINP3, C5, C8orf88, CACHD1, CALB2, CALD1, CAMK1D, CASP1, CCDC175, CCDC198, CCL20, CD200, CD55, CD74, CDH1, CDHR1, CEACAM1, CEACAM6, CEL, CEP170, CFL2, CGAS, CHRM3, CHST11, CLDN1, CLEC3A, CLGN, CLIC5, CMBL, CNTN1, COCH, COL12A1, CPS1, CROT, CRPPA, CRYBG1, CSAG3, CST6, CTAGE6, CXADR, CXCL1, CXCL2, CXCL8, CYP1B1, CYP3A5, CYP4F11, DCBLD2, DEFB131A, DOCK8, DPP10, DPP4, DSC3, ELOVL4, EMP1, ENAH, FAM111B, FARP1, FAS, FOXP2, FRAS1, GABARAPL1, GALC, GALNT13, GALNT5, GATM, GBP3, GCG, GNAI1, GNAT3, GOLGA8A, GOLGA8B, GPRC5A, GPX3, HACD4, HCN1, HLA-DRA, HSPB8, ID1, IL1RN, INA, ITGB8, ITPR2, LAMC2, LPCAT2, LRRN4, LTBP1, MAML2, MBOAT1, MCTP1, MCTP2, ME2, MERTK, MTSS1, NBEA, NRN1, NT5E, RANBP17, RASEF, RIGI, RPS4Y1, SCG2, SCNN1A, SEMA6A, SERPINE2, SLC19A3, SLC38A11, SRGAP1, TENM3, USP17L15
Column: 43556_2026_551_MOESM2_ESM.xlsx-S6-Unnamed_8

Genes (113): ATP6V1C2, B3GALT2, BIRC3, BTC, CADM1, CADPS, CADPS2, CATSPERB, CCDC175, CCDC198, CCL20, CCL28, CD200, CD44, CD55, CEACAM6, CEP170, CFAP300, CFL2, CGB5, CHRM3, CHST11, CKMT1A, CLIC5, CNTN1, COL12A1, COL8A1, CROT, CTAGE6, CXADR, CXCL2, CXCL3, CYBRD1, CYP3A5, DCBLD2, DDX43, DDX60, DEFB4A, DENND2C, DOCK4, DPP4, DSC2, DSC3, EDN1, EHF, ELOVL7, ENC1, ENPP2, EPCAM, ERO1B, ESM1, ETV5, FADS2, FAM114A1, FAR2, FAS, FGF20, FOXP2, FREM1, GALNT13, GALNT5, GBP3, GDA, GIPC2, GLDC, GNAI1, GOLGA8A, GPR15, GPR65, GSTM3, GXYLT2, H3C3, HCN1, HLA-DRA, ID1, IGFL4, IKZF3, IL18, IL20RA, IL2RG, IRAK3, ITGB8, ITPR2, LIX1, LTBP1, MAOB, MCUB, MUC17, NDNF, NTN4, NTS, OXGR1, PDE5A, PELI2, PIWIL1, PLGLB1, PRRG4, RAPGEF4, RASEF, RIMKLB, SCG2, SEMA3A, SLAIN1, SLC16A6, SLC19A3, SLC26A2, SLFN11, SMIM31, TBC1D9, TNFSF15, TSPAN1, TXNIP, ZNF506
Column: 43556_2026_551_MOESM2_ESM.xlsx-S6-Unnamed_9

Genes (108): BMP7, C5, CALB1, CCDC146, CCL15, CCL20, CD55, CEACAM6, CELF2, CFI, CGAS, CHST11, CKMT1A, CLCA4, CLDN1, CLEC3A, CLGN, CLIC5, CNN3, CNTN1, CROT, CRPPA, CRYBG1, CSMD3, CTH, CXADR, CXCL2, CXCL3, CYP39A1, CYP3A5, CYP4V2, DAPK1, DCBLD2, DDX43, DEFB4A, DEFB4B, DENND2C, DEPDC7, DNAI3, DOCK8, DPP10, DPP4, DSC2, DSEL, ELOVL7, EMP1, ETV1, FAM3B, FAR2, FAS, FAXDC2, FOS, FPR3, FRRS1, GABARAPL1, GALNT3, GCG, GIPC2, GNAT3, GNE, GOLGA8A, GOLGA8B, GRM8, GSTA2, HACD4, HHLA2, HOXA7, ID1, IKZF3, IL18, IL2RG, ITGB6, ITPR2, KCNJ3, KLF7, LAMA2, LIN7A, LPCAT2, LURAP1L, MACC1, MBOAT1, MBOAT2, MCOLN2, MCUB, MERTK, MTSS1, MXRA7, NRN1, OR2T35, PDK4, PGM2L1, PON3, PRSS23, RFX6, RPL39, SEMG1, SLC26A3, SORL1, SPINK1, SRGAP1, SULT1E1, TCN1, TNFSF10, TRPM6, TXNIP, UGT2B28, USP17L15, VSIG1
Column: 43556_2026_551_MOESM2_ESM.xlsx-S6-Unnamed_10

Genes (105): C4BPB, CCL20, CD200, CDH1, CDHR1, CGB5, CLDN1, CLDN2, CLEC2B, CLIC5, CNN3, CNTF, CNTN1, COL12A1, CROT, CXADR, CXCL2, CXCL5, CYP2C18, CYP4V2, DDX43, DDX60, DEFB131A, DEFB4A, DEFB4B, DENND2C, DNAI3, DOCK8, DPP4, DSC2, EDN1, EFCAB13, EHF, EIF1AY, ELAPOR2, ELOVL7, ENC1, ENPP5, EPCAM, EPHX4, ERAP2, ETV5, FARP1, FRMD6, FSTL1, GABARAPL1, GALNT13, GATM, GBP3, GIPC2, GNAT3, GPC3, GSTA2, H3C3, H4C13, HSD17B2, HYCC1, IFNE, IGFL4, IL2RG, INA, INTS6L, ITGBL1, KCNE3, KRTAP3-1, LAMC2, LDHB, LRIG3, LRP12, LTBP1, MAML2, MCUB, MOXD1, MYOF, NBPF6, NMNAT2, NRN1, NRP1, NTSR1, OR2T35, OXGR1, PARP6, PCDHB11, PCDHGA10, PDE5A, PGM2L1, PTPRB, QPCT, RAD51C, RFX6, RPL39, SCEL, SDR16C5, SEMA3A, SGCE, SHC4, SLC38A5, STXBP1, TM4SF18, TNFSF15, TRIQK, TSPAN2, TSPAN5, UGT2B28, ZNF260
Column: 43556_2026_551_MOESM2_ESM.xlsx-S6-Unnamed_11

Genes (112): CD44, CEACAM6, CHST11, CLDN1, CLEC3A, CLIC5, CNTF, COCH, COL8A1, CPLANE1, CRPPA, CSAG3, CXADR, CXCL2, CYP3A5, CYP4V2, DCBLD2, DDX60, DEFB4A, DEFB4B, DENND2C, DKK4, DNAH14, DNAJC12, DNM3, DOCK11, DSC2, DUSP10, EDN1, EFCAB13, EIF1AY, ELAPOR2, ELAVL2, ELOVL7, EMP1, ENC1, ENPP1, EPCAM, EREG, ESM1, ETV1, F5, FADS2, FAM114A1, FAM3B, FAR2, FARP1, FAXDC2, FSTL1, GABRE, GBP3, GCNT2, GDPD1, GPR15, GPR87, GPRC5A, GRPR, GSTA2, H3C3, H4C13, HCN1, HEPHL1, HHLA2, ID1, IGFL4, IKZF3, IL1RN, IL2RG, IRAK3, KITLG, LAMA2, LIMCH1, LPCAT2, LRIG3, LRRN4, MAL2, MBOAT2, MCOLN2, MCUB, MERTK, NALF1, NMNAT2, NRN1, NRP1, OXGR1, PAGE1, PCDHB11, PCDHB14, PDK4, PIWIL1, PLA2G2A, PLA2G4A, PLGLB1, POTEG, PTPRM, RPL39, SACK1B, SDR16C5, SEMA3A, SERPINB5, SERTAD4, SLAIN1, SLC4A4, SLCO1B3, SORBS2, TLR4, TNFSF15, TNFSF18, TNIK, TRPM6, TSPAN1, ZNF43
Column: 43556_2026_551_MOESM2_ESM.xlsx-S6-Unnamed_12

Genes (99): CFL2, CLDN1, CNTN1, CROT, CXADR, CXCL5, DDX43, DDX60, DEFB4A, DEFB4B, DENND2C, DEPDC7, DHRS9, DNAAF9, DOCK4, DOCK8, EHF, EIF1AY, ELAPOR2, ELF5, ELOVL4, ELOVL7, EMP1, EMP3, ENC1, ENPP5, EPB41L4A, EREG, ETV1, ETV5, FADS1, FAM3B, FAR2, FARP1, FGF20, FKBP10, FOS, GABRE, GALC, GALNT12, GALNT13, GALNT3, GNAI1, GNE, GPR65, GPRC5A, GPX3, GRIN2B, H3C3, H4C13, HCN1, HYCC1, IGF2BP1, IL15, INA, ITPR2, KLRC3, KRT20, LAMA2, LAMC2, LGALS1, LRIG3, LRRN4, MAL2, MAP2, MBOAT1, MERTK, MUC1, MUC12, MUC17, MYOF, NBDY, NRN1, OR2T35, PEG10, PLA2G2A, PLA2G4A, PLAU, PLGLB1, PRAC1, PRKAR2B, PTPRZ1, QKI, RASEF, SCEL, SDR16C5, SELENOP, SLAIN1, SLC6A20, SORBS2, STXBP5L, SYTL5, TNFSF15, TSPAN1, TXNIP, WNT5A, ZNF382, ZNF43, ZNF813
Column: 43556_2026_551_MOESM2_ESM.xlsx-S6-Unnamed_13

Genes (97): CKMT1A, CLGN, CLIC5, COCH, CROT, CRPPA, CTTNBP2, CXCL5, DCBLD2, DEFB4B, DEPDC7, DOCK8, DPP4, DSC2, ELAVL2, ELOVL7, EMP1, ENC1, ENPP5, ESM1, ETDB, ETV1, ETV5, F3, FAM3B, FARP1, FAS, FGL2, FSD1L, FSTL1, GABRE, GALC, GCNT3, GDA, GIPC2, GLIPR1, GNAI1, GPC3, GPRC5A, GPX3, GSAP, H4C13, HACD4, HCN1, HENMT1, HYCC1, IFI16, IFITM3, ITGA1, ITGB6, KCNE3, KLRC4, LIN7A, LPCAT2, LRIG3, MAL2, MALRD1, MBOAT1, MCOLN2, MCTP2, MEF2C, MERTK, MITF, MT1G, NEO1, NMNAT2, NTSR1, OR2T35, OR2T5, OSMR, PBDC1, PLA2R1, PLAAT3, PLGLB1, PM20D2, PON3, PRAC1, RAB27B, RASEF, RNF217, RORA, RPL39, SEMA3A, SEMA6A, SESN3, SLAIN1, SLFN5, SYK, SYTL5, TP53INP1, TSPAN1, TXNIP, ULBP1, ZBTB20, ZNF22, ZNF470, ZNF83
Column: 43556_2026_551_MOESM2_ESM.xlsx-S6-Unnamed_14

Genes (97): CLIC5, CROT, CRYBG1, CXADR, CYP2B6, DEFB4A, DENND2C, DNM3, DOCK10, DSEL, EFCAB13, ELOVL7, EMP1, EMP3, ENC1, ENPP5, ETV5, F2R, FADS2, FAM114A1, FAM3B, FARP1, FAS, FPR3, FREM1, GABARAPL1, GABRA3, GALC, GALNT12, GALNT13, GCNT3, GDA, GIPC2, GLDC, GOLGA8A, GPR155, GPR87, GPRC5A, H3C3, HBE1, HCN1, HEPHL1, HLTF, HPGD, HYCC1, IKZF3, IL2RG, IRAK3, ITGB6, KLRK1, KRTAP3-1, LDHB, LRIG3, LUM, MACC1, MAL2, MAOA, MBOAT1, MBOAT2, MCTP1, MERTK, MPP7, MT1X, MUC17, NBEA, NR5A2, NRP1, NXPE2, OLFM4, PAG1, PBDC1, PCDHB11, PDE4B, PLA2G2A, PRR9, PSTPIP2, RECK, RNF125, S100A4, SDR16C5, SEMA3A, SESN3, SGCE, SHC4, SLC19A3, SLC2A12, SLFN11, SPESP1, STRIT1, TLR4, TNFSF15, TSPAN1, TXNIP, USP17L15, ZNF260, ZNF483, ZNF525
Column: 43556_2026_551_MOESM2_ESM.xlsx-S6-Unnamed_15

Genes (101): CRPPA, CXADR, CYP4V2, DACH1, DEFB4B, DOCK8, DPP4, EFCAB13, EHF, ELOVL7, EMP1, ENAH, ENC1, FADS1, FAM111B, FARP1, FAS, FGL2, FOS, FOXP2, GABARAPL1, GABRA3, GAGE12J, GALC, GALNT13, GBP1, GBP3, GIPC2, GNAI1, GNG4, GPC3, GPR160, GULP1, H3C3, HAS2, HBG2, HCN1, HHIP, HHLA2, HLA-DRA, HSD17B2, ID1, IL15, IL33, IL7R, IRAK3, ITGB8, KRT20, KRT23, LDHB, LRIG3, MAL2, MAN1A1, MANSC1, MAP9, MBOAT1, MCOLN2, MCUB, MUC12, MUC17, MYO1A, NAT2, NIPAL2, NMNAT2, NPNT, NTSR1, OAS1, OR2T35, OR51E1, OXGR1, PCDHB11, PCDHGB2, PIWIL1, PMAIP1, PON3, PRAC1, PRDM5, PTPRB, RAD51C, RASEF, SACK1B, SCG2, SCG3, SEMA6A, SHC4, SLFN11, SMPX, SRGAP1, SYK, TANC2, TCN1, TFPI, TNFSF15, TP53INP1, TSPAN1, TXNIP, VN1R4, ZNF506, ZNF880, ZNF888, ZNF93
Column: 43556_2026_551_MOESM2_ESM.xlsx-S6-Unnamed_16

Genes (96): CXADR, DEFB131A, DEFB4A, DENND2C, DEPDC7, DRAM1, DSC2, EMP1, ENC1, FADS2, FAM111B, FARP1, FIGN, FSD1L, FSTL1, GABARAPL1, GAGE12J, GALC, GALNT12, GBP1, GBP3, GDA, GOLGA8A, GPC3, GPR15, GPR65, GPX3, GRPR, HACD4, HCN1, HMCN1, HYCC1, ID1, IL15, IL17RD, IL18, IL7R, INHBA, INPP5D, IRS2, LAMA2, LAMC2, LGR4, LRIG3, MAN1A1, MANSC1, MAOA, MBOAT1, MCOLN2, MCTP1, MCTP2, MERTK, MT1F, MXRA7, NAT2, NBPF6, NCKAP5, NR1H4, NRP1, NXPE2, OTULINL, OXGR1, PAG1, PDE8B, PIWIL1, PLCB4, PM20D2, PPP1R14C, PYGO1, QKI, RASEF, RNF125, RNF217, RPL39, SCEL, SGCE, SLAIN1, SLC19A3, SPINK5, STEAP2, TANC2, TCEA3, TCEAL9, TFPI, TM4SF18, TNFSF15, TRPM6, TSPAN1, TXNIP, UCHL1, VIP, VSNL1, ZBTB20, ZDHHC2, ZNF525, ZNF716
Column: 43556_2026_551_MOESM2_ESM.xlsx-S6-Unnamed_17

Genes (89): CXCL5, DEFB4B, DNM3, ELAVL2, EMP3, ENC1, ETDA, FAM3B, FARP1, FGF20, FOS, FSTL1, GALC, GALNT5, GBP3, GIPC2, GNAT3, GNG4, GPC3, GPX3, GRPR, GSTM3, GULP1, H4C13, HACD4, HAS2, HCN1, HEG1, HLA-DRA, IKZF3, IL15, IL18, INPP4B, INTS6L, KCNJ2, KIT, LAMA2, LEPR, LIPH, LRRN4, MAL2, MAOA, MBOAT1, MCTP1, MCUB, MERTK, MOXD1, MUC1, MUC12, NBEA, NEGR1, NEO1, NEXN, NIPAL2, NTSR1, OTULINL, OXGR1, PCDHB10, PDK4, PHLDB2, PLA2G2A, PLA2G4A, PLA2R1, PLCB4, RAD51C, RASEF, RPL39, RPL39L, RPS4Y1, SCNN1A, SDR16C5, SELENOP, SEMA3A, SEMA6A, SESN3, SLC16A7, SLC6A20, SLCO4C1, SRGAP1, SYT1, TFPI, TRIM29, TSPAN5, UGT2B28, VEPH1, VIP, ZFP3, ZNF506, ZNF512
Column: 43556_2026_551_MOESM2_ESM.xlsx-S6-Unnamed_18

Genes (90): DPP4, EFCAB13, ENC1, EREG, ERP27, ETDA, FARP1, FAS, FKBP10, FSD1L, GABRA3, GALNT12, GALNT3, GBP1, GNAT3, GNE, GOLGA6L22, GPR15, GPRC5A, GPX3, GREB1L, GULP1, H3C3, HCN1, HLA-DRA, HLTF, ID1, IGFL4, IL15, IL18, IL20RA, INPP5D, ITGB6, KIT, LURAP1L, LXN, LY6G6D, MACC1, MAP2, MBOAT1, MCTP2, MERTK, MGAM2, MLLT11, MLLT3, MTUS1, MUC12, NETO2, NEXN, NMUR2, NPNT, OR2T35, OXGR1, PAG1, PCDHGA10, PDCD1LG2, PDK4, PIWIL1, PLA2G4A, PLA2R1, PPBP, PPP1R14C, PRAC1, PRDM1, PTPRB, RBMS3, RHOU, RPS6KA6, SAMD12, SEMG1, SESN3, SHC4, SLC14A1, SLC16A6, SLC19A3, SLC6A20, SLCO1B3, SLFN11, SORL1, SPOCK1, TCEAL8, TEX15, TLR4, TMT1B, TRPM6, UGT2B28, WDR17, ZDHHC2, ZNF426, ZNF43
Column: 43556_2026_551_MOESM2_ESM.xlsx-S6-Unnamed_19

Genes (79): DSC2, EMP1, FARP1, FAS, FGF20, GALC, GBP3, GCNT3, GDA, GIPC2, GNAT3, GPX3, GSTM3, H3C11, H3C3, HCN1, HLA-DRA, HMGN5, HNF4G, HOXA5, HYCC1, IKZF3, IL2RG, IQGAP2, ITGB6, ITGB8, KCNJ2, KIZ, KRTAP4-12, LRIG3, LRRN4, LXN, LY6G6F-LY6G6D, MACC1, MBOAT1, MCTP2, MERTK, MMP16, MPP7, MUC1, MUC12, MUC17, NETO2, NIPAL2, NLRP2, NMNAT2, NRIP3, NRN1, NRP1, OXGR1, PAG1, PCDHB11, PDCD1LG2, PLA2G2A, PLA2G4A, PLA2R1, PLAT, PMF1-BGLAP, PRAC1, PRSS23, PTPRD, PTPRM, RASEF, RASGRP3, RECK, RGS2, SAMD12, SCEL, SLC2A3, SLC4A4, SMARCA1, SMOC2, SMPDL3A, STEAP2, SYK, TC2N, TGFBI, TRPM6, TSPAN5
Column: 43556_2026_551_MOESM2_ESM.xlsx-S6-Unnamed_20

Genes (81): ENC1, FAM3B, FGF20, FLRT3, FOS, GALC, GDA, GDPD1, GLIPR1, GNAT3, GOLGA8A, GPR15, GRAMD1B, GRB14, H3C3, H4C13, HCN1, HLA-DRA, HMCN1, HMGN5, ID1, IL15, IL18, IRAK3, ITGB8, ITPR2, KBTBD8, KRTAP3-1, LXN, MAML2, MARK1, MBOAT2, MCOLN2, MCUB, MPZL2, MTX3, MYOF, NBEA, NBPF6, NEXN, NLRP2, NMNAT2, NMUR2, NRP1, NTSR1, OSMR, PAG1, PCP4, PDCD1LG2, PEG10, PIWIL1, PLA2G4A, PLA2R1, PLBD1, PLXDC2, PM20D2, PRAC1, PRKAR2B, PSG1, PYGO1, RASEF, REPS2, RFX6, RNF125, SDR16C5, SERPINE2, SESN3, SHC4, SLAIN1, SLC14A1, SLC2A12, SLC6A20, SLFN11, SMPDL3A, STRIT1, TANC2, TMT1A, TNFSF15, TSPAN1, TSPAN5, ZNF43
Column: 43556_2026_551_MOESM2_ESM.xlsx-S6-Unnamed_21

Genes (82): FAS, FGF20, FPR3, GIPC2, GNE, GPX3, GRAMD1B, GSTM3, H3C3, H4C13, HAS2, HCN1, HERC6, HSPB8, ID1, IL18, IL2RG, INPP5D, KLF7, KRT20, KRTAP1-5, MACC1, MARK1, MBOAT2, MCOLN2, MCTP1, MERTK, MID2, MTX3, MUC1, MYB, NBPF6, NIPAL2, NMU, NRN1, NTRK2, OR51B4, OR51E1, OXGR1, PAG1, PDE3A, PDE5A, PDK3, PIWIL1, PLA2G2A, PLA2G4A, PLXDC2, POTEG, PPBP, PRAC1, PTPRM, PYGO1, QKI, RAB27B, RAD51C, RIMKLB, RNF125, RPS4Y1, RUBCNL, RUNDC3B, SDHAF3, SEMA6A, SERPINI1, SESN3, SLC16A7, SLC19A3, SLC3A1, SLC6A20, SLFN11, SORL1, SPOCK1, STRIT1, TCN1, TEX15, TFPI, TMEM45B, TNFSF15, TRIM31, TSPAN1, TXNIP, UBD, ZNF675
Column: 43556_2026_551_MOESM2_ESM.xlsx-S6-Unnamed_22

Genes (75): FRAS1, FSD1L, GDA, GNAT3, GOLGA8B, GRM8, H3C3, H4C13, HCN1, HEPHL1, HMCN1, HMGN5, IFIT1, IL15, IL18, INTS6L, KIT, KRCC1, KRTAP3-1, LRIG3, MACROH2A2, MCTP1, MIPOL1, MMP1, MUC17, MYZAP, NAV3, NBPF6, NEO1, NIPAL2, NLRP2, OR2T35, OXGR1, PAG1, PAH, PCDHB8, PDCD1LG2, PDE5A, PDE8B, PLA2G2A, PLA2R1, PLCB4, PMF1-BGLAP, PPP1R1C, PRKCH, PRLR, PTPRD, QKI, RAB38, RASEF, RBMS3, RDX, SAA2, SDR16C5, SEMA3C, SEMA6A, SESN3, SGCE, SLAIN1, SLC19A3, SLC6A20, SLC7A2, SLFN11, SMIM10, SMPDL3A, SNTB1, SULF2, TM4SF18, TMEM45B, TNFSF15, TP53, TSPAN1, UGT1A9, VEPH1, ZNF260
Column: 43556_2026_551_MOESM2_ESM.xlsx-S6-Unnamed_23

Genes (77): GALNT8, GPC3, GPR158, GPX3, H4C13, HAS2, HCN1, HENMT1, HLA-DRA, HLTF, HOXA2, HPGD, IL18, INTS6L, ITGB6, KIT, LEF1, LIFR, LPCAT2, LXN, MAL2, MAML2, MERTK, MUC12, MYBL1, NBPF6, NEO1, NETO2, NFIB, NLRP2, NXPE2, OR2T35, OR51B2, OXGR1, PDCD1LG2, PDE3A, PDE5A, PDK4, PHLDB2, PLA2G2A, PLA2R1, PLAC8, PON3, PPP1R14C, PRAC1, PTPRO, PTPRZ1, RBMS3, REG1A, RGCC, RGS2, RNF217, SESN3, SGCE, SIPA1L2, SLC19A3, SLC2A12, SLC4A4, SLFN11, SMPDL3A, SORL1, STEAP4, STOM, STOX1, STRIT1, STXBP1, SULT1B1, SYT1, TEX15, TRIM29, TRIM31, TRIM6, TUBB2B, USP17L15, VIP, ZNF22, ZNF43
Column: 43556_2026_551_MOESM2_ESM.xlsx-S6-Unnamed_24

Genes (71): GBP3, GPX3, HBE1, HCN1, HENMT1, HMCN1, HMGN5, HPGD, ID1, IFIT5, IL15, IL2RG, ITGB6, KRCC1, LXN, LYZ, MAL2, MANSC1, MBOAT1, MBOAT2, MERTK, MPZL2, MTX3, NAV3, NBEA, NETO2, NRP1, OLR1, OR2T35, OXGR1, PAG1, PDE3A, PDE3B, PDK4, PIWIL1, PLA2R1, PLGLB1, PRDM5, PTPRD, QKI, RASEF, RGS2, RNASE6, RNF125, RRAGD, SCNN1A, SDR16C5, SEMA6A, SH3BGRL, SLAIN1, SLC3A1, SLC6A20, SLCO1B3, SNX10, STOX1, STX19, SULT1B1, TCEA3, TEX15, TFF1, TFPI, TMEM45B, TNFRSF10C, TNFSF15, TRIQK, TRPM6, TSPAN1, TUSC3, UBD, VCAN, ZNF716
Column: 43556_2026_551_MOESM2_ESM.xlsx-S6-Unnamed_25

Genes (74): GBP4, HAS2, HCN1, HENMT1, HLA-DRA, HMCN1, HSPB8, ID1, IKZF3, IL18, ITGB6, ITGB8, KRT23, KRTAP3-1, LAMA2, MAOA, MAP9, MBOAT1, MYOF, NBEA, NEXN, NIPAL2, NOX1, NR5A2, NRN1, NRP1, OLR1, OR2T5, PAH, PCDHB14, PCDHB16, PDE5A, PHGR1, PHLDB2, PLA2G2A, PLAGL1, PLEKHS1, PLGLB1, PM20D2, RAB32, RAD51C, RASEF, RGS2, SAMD9L, SDR16C5, SEMA6A, SESN3, SGCE, SLC19A3, SLC6A20, SMARCA1, SMPDL3A, SMPX, SPOCK1, STC1, TANC2, TAS2R19, TCEA3, TFPI, TGFBR2, TIMP2, TNFRSF10C, TNFSF15, TNNC1, TRIM31, TRPM6, TSPAN1, TSPAN5, TTPA, TUSC3, VEPH1, VIP, ZNF426, ZNF486
Column: 43556_2026_551_MOESM2_ESM.xlsx-S6-Unnamed_26

Genes (70): GLDC, HCN1, HMCN1, ID1, IGFL4, IL18, IL2RG, INA, KRT23, KRT40, KRTAP3-1, MACC1, MBOAT1, MMP7, MT1X, NLRP2, NR1H4, NTRK2, NXPE2, OXGR1, PAH, PDE3A, PDE5A, PGAP1, PHYHIPL, PIGR, PLA2G7, PLA2R1, PLGLB1, PM20D2, POTEG, PPP1R14C, PTPRR, RNF125, RNF217, RPL39, SDR16C5, SESN3, SGCE, SLC19A3, SLC1A1, SLFN11, SPINK5, STC1, STOX1, STRIT1, SULF2, SYTL2, TANC2, TCEA3, TCN1, TFF1, TIMP2, TM4SF18, TMC5, TP53INP1, TRIQK, TSPAN1, TSPAN12, TSPAN2, TSPAN5, UGT1A10, VCAN, VEPH1, ZBTB20, ZDHHC2, ZNF43, ZNF483, ZNF614, ZNF704
Column: 43556_2026_551_MOESM2_ESM.xlsx-S6-Unnamed_27

Genes (64): ID1, IL18, IL23R, INA, ITGB6, ITGB8, KRT40, KRTAP3-1, LAMA2, LRRN4, MAL2, MBOAT1, MCTP2, NEGR1, NTN4, OLFM4, OLR1, OXGR1, PARP6, PBDC1, PDE3A, PIWIL1, PLA2G2A, PLA2R1, PLAC8, PMF1-BGLAP, POTEG, PPP1R14C, PRKCH, PROM1, PRRG4, PTPRM, RPL39, SEMA3A, SEMA6A, SEMG1, SERPINB9, SESN3, SLC43A3, SLC6A20, SMPDL3A, SULF2, SYK, SYTL2, SYTL5, TANC2, TCEA3, TFF3, TFPI, TLR6, TMEM150C, TMEM45B, TNFSF15, TRIM29, TRPM6, TTPA, TXNIP, UBD, UGT1A7, VCAN, VIM, ZNF134, ZNF43, ZNF704
Column: 43556_2026_551_MOESM2_ESM.xlsx-S6-Unnamed_28

Genes (60): IL18, INTS6L, ITGB6, ITGB8, KRTAP3-3, LAMA2, LEF1, MACC1, MAL2, MBOAT2, MERTK, MYEF2, NEXN, NXPE2, PAG1, PCDHB11, PCDHGB2, PCDHGC3, PIWIL1, PLA2G2A, PLA2G4A, PLAGL1, PM20D2, PPBP, PRAC1, PRRG4, RDX, ROR1, SCEL, SCNN1A, SERPINE2, SESN3, SIDT1, SLC19A3, SLC2A12, SLC7A8, SLFN11, STXBP5L, TANC2, TAS2R19, TCEA3, TFPI, TM4SF4, TMEM171, TMEM45B, TNFAIP3, TNFSF15, TNMD, TRIM31, TRPM6, TSPAN1, TSPAN5, UBE2L6, UGT1A9, USP17L15, VCAN, VWDE, ZNF382, ZNF470, ZNF512
Column: 43556_2026_551_MOESM2_ESM.xlsx-S6-Unnamed_29

Genes (60): INTS6L, KLRC2, KRTAP3-1, LDHB, LEF1, LEPR, LRIF1, MACC1, MAP7D3, MBOAT1, MERTK, MYOF, NAALADL2, NBEA, OR2T35, OTULINL, OXGR1, PALLD, PDZK1IP1, PIWIL1, POTEG, PRAC1, PRKAR2B, PTPN20, PTPRD, PYGL, REG1A, RGCC, SCRN1, SDR16C5, SEMA3A, SESN3, SLC15A1, SLC6A20, SLCO1B1, SMARCA1, SMPDL3A, STEAP2, TANC2, TFPI, TM4SF20, TMEM154, TMEM45B, TNFSF15, TP53INP1, TRPM6, TRPS1, TSPAN1, TSPAN12, TXNIP, UGT1A9, VIM, VIP, ZFY, ZNF141, ZNF404, ZNF429, ZNF525, ZNF675, ZNF704
Column: 43556_2026_551_MOESM2_ESM.xlsx-S6-Unnamed_30

Genes (56): ITGB6, KLRK1, KRTAP3-1, LPCAT2, MAGEA6, MAL2, MARK1, MBOAT2, MCTP2, MERTK, MT1E, NBEA, OXGR1, PAK6, PDK4, PLA2G2A, PLA2R1, PLAGL1, PRDM5, PRKAR2B, PROM1, PTPRD, QKI, RAD51C, RASL11A, SEMA3A, SEMA6A, SERPINB9, SERPINI1, SESN3, SLC1A3, SLC38A5, SMPDL3A, STEAP2, STRIT1, SULF2, SYTL2, SYTL5, TANC2, TMC5, TMEM45B, TNFSF15, TRIM29, TRPM6, TRPS1, TSPAN1, TSPAN5, TUBB2B, UTS2, VEPH1, ZNF260, ZNF382, ZNF43, ZNF543, ZNF704, ZNF736
Column: 43556_2026_551_MOESM2_ESM.xlsx-S6-Unnamed_31

Genes (44): KRTAP3-1, LAMC2, LRRN1, MBOAT1, MBOAT2, MERTK, MMP16, NBEA, NMU, NNT, NRN1, PAG1, PARP6, PLA2R1, PLBD1, POTEG, PRKCH, PTPRM, RASEF, RDX, RGS2, RNF217, RUBCNL, SDR16C5, SERPINB9, SH3BGRL, SLC19A3, SLCO1B3, SLCO4C1, SMOC2, SPESP1, SYTL5, TANC2, TMEM45B, TNFSF15, TRIM22, TRIM31, TSPAN1, TSPAN5, ZNF43, ZNF462, ZNF525, ZNF736, ZNF888
Column: 43556_2026_551_MOESM2_ESM.xlsx-S6-Unnamed_32

Genes (44): MACC1, MAOA, MARK1, MBOAT2, MCTP2, MERTK, MID2, MUC1, NDP, OGFRL1, OR11H2, OR4N4, PCP4, PLA2G2A, PM20D2, PROM1, PYGO1, RASEF, RGCC, RNF125, RYR2, S100A4, SAMD12, SATB1, SEMA3A, SGCE, SLC26A3, SLC6A20, SLCO4C1, SLFN5, SMPDL3A, STRIT1, TAS2R19, TGFBI, TIMP2, TM4SF20, TSPAN1, TTPA, TUBB2B, VEPH1, VWDE, ZNF134, ZNF43, ZNF470
Column: 43556_2026_551_MOESM2_ESM.xlsx-S6-Unnamed_33

Genes (42): MAP9, MBOAT1, ME1, MERTK, MIPOL1, MYOF, NAT2, NBEA, NEDD9, OR2T5, PAG1, PDE5A, PLGLB1, PRKCH, QKI, RBMS3, RDX, S100A4, SDR16C5, SEMA6A, SEMG1, SESN3, SGCE, SKAP1, SLAIN1, SLC38A5, SLC46A3, SORBS2, SRGAP1, ST6GALNAC3, STEAP2, STOM, SYK, TFF3, TM4SF20, TNFSF15, TP53INP1, VIP, ZNF426, ZNF525, ZNF625, ZNF704
Column: 43556_2026_551_MOESM2_ESM.xlsx-S6-Unnamed_34

Genes (34): AASS, MBOAT2, MPZL2, MYRFL, NBEA, NEO1, NRN1, NXPE2, OR2T35, P3H2, PDE3B, PDK3, PYGO1, RAD51C, RECK, SCG2, SEC16B, SEMG1, SLC19A3, SLC38A5, SLC6A20, SLCO1B3, SORL1, STEAP1, STRIT1, SULF2, SULT1C3, TCEAL9, TFPI, TMC5, TNFSF15, TRIM59, TSPAN1, ZNF736
Column: 43556_2026_551_MOESM2_ESM.xlsx-S6-Unnamed_35

Genes (35): ME2, MT1G, MUC1, NFIB, NRN1, NXPE4, OR4N4, OXGR1, PDE5A, PDK3, PDZK1IP1, PLA2G2A, QKI, REPS2, ROBO1, SCEL, SLC26A2, SLC38A5, SLC7A2, SLCO1B3, SLCO4C1, SLFN12, SMPX, STC1, SULF2, SYTL2, TCEAL8, TFPI, TLCD5, TMEM131L, TNS4, TRPM6, TTC6, ULK2, ZNF260
Column: 43556_2026_551_MOESM2_ESM.xlsx-S6-Unnamed_36

Genes (34): MERTK, MUC1, MYOF, NTSR1, OXGR1, P3H2, PAG1, PCDHGB2, PDE5A, PDK3, PDK4, PI3, QKI, RPL39, RPS4Y1, SDR16C5, SGCE, SLCO1B3, SLCO4C1, SMARCA1, SORL1, SPINK5, SYTL5, TANC2, TFF3, TGFBI, TMEM52B, TNFSF15, TRPM6, TSPAN1, TSPAN5, TXNIP, ZFP14, ZNF736
Column: 43556_2026_551_MOESM2_ESM.xlsx-S6-Unnamed_37

Genes (33): MYOF, NBEA, NNT, OR2T35, P3H2, PCP4, PDK4, PIGR, PIWIL4, PLA2G2A, RASGEF1B, SAMD12, SDHAF3, SDR16C5, SEMA3A, SLC6A20, SLCO4C1, SPATA31A7, SPINK5, STOM, SYTL5, TAS2R19, TCN1, TMEM171, TNFSF10, TNFSF15, TRIM29, TSPAN5, TXNIP, UGT2A3, USP17L1, ZNF260, ZNF43
Column: 43556_2026_551_MOESM2_ESM.xlsx-S6-Unnamed_38

Genes (30): NRN1, NXPE2, OSMR, PAG1, PDE5A, PHLDB2, PLAC8, PLAGL1, PLGLB1, PMF1-BGLAP, SCEL, SDR16C5, SEMA3A, SESN3, SLAIN1, SLFN11, SPATA31A7, STRIT1, TANC2, TCEAL8, TFF3, TMPRSS11E, TP53, TP53INP1, TSPAN1, UBTFL1, VSNL1, ZNF134, ZNF43, ZNF705D
Column: 43556_2026_551_MOESM2_ESM.xlsx-S6-Unnamed_39

Genes (28): NTRK2, OR4N4, PARP8, PCP4, PDK3, PLGLB1, PLS3, PLXDC2, PRKCH, PTPN13, RGS4, SDR16C5, SEMA3A, SESN3, SLFN11, SLFN12, TANC2, TMEM171, TMEM45B, TNFSF15, TSPAN1, TSPAN5, UBTFL1, USP17L15, VIM, ZNF260, ZNF506, ZNF716
Column: 43556_2026_551_MOESM2_ESM.xlsx-S6-Unnamed_40

Genes (27): OR4N4, P2RY1, PDE5A, PIWIL4, PLA2G2A, PLAAT3, PPARG, PPP1R14C, PSTPIP2, QKI, SEMA3A, SERPINE1, SLC28A3, SPANXD, SPESP1, SPINK5, SYK, TCN1, TNFSF15, TSPAN1, TXNIP, UBTFL1, UTS2, VN1R4, WDR17, WWC2, ZNF525
Column: 43556_2026_551_MOESM2_ESM.xlsx-S6-Unnamed_41

Genes (22): OXGR1, PCDHGB2, PDK3, PPP1R14C, PRDM5, PROS1, RAB38, RNF217, SCEL, SDR16C5, SESN3, SGCE, SLC2A3, STK31, SYTL5, TMEM45B, TTPA, TUBB2B, VPS35L, WWC2, ZNF28, ZNF705D
Column: 43556_2026_551_MOESM2_ESM.xlsx-S6-Unnamed_42

Genes (20): PAG1, PDE5A, PDK4, PROS1, PSTPIP2, RADX, RPL39, SAA4, SEMA3A, SLC16A10, SLC2A3, SLC6A20, SMPX, TAS2R19, TP53INP1, TXNIP, UGT1A10, VIP, ZNF221, ZNF675
Column: 43556_2026_551_MOESM2_ESM.xlsx-S6-Unnamed_43

Genes (19): PCP4, PLA2G2A, PLXDC2, PTGES3L, RPL39, SAA4, SAMD9L, SEMA3A, SERPINE2, SERPINI1, SLC36A4, SLC7A8, SYTL2, TAS2R19, TC2N, TSPAN1, UGT1A7, UGT2B28, ZNF260
Column: 43556_2026_551_MOESM2_ESM.xlsx-S6-Unnamed_44

Genes (16): PDE5A, PLXDC2, PRDM1, RUNDC3B, SDR16C5, SEMA3C, SESN3, SLC38A5, SLFN12, SYTL5, TANC2, TC2N, TP53INP1, UGT1A9, ZNF134, ZNF483
Column: 43556_2026_551_MOESM2_ESM.xlsx-S6-Unnamed_45

Genes (15): PDK3, QKI, RASGRP3, SCIN, SLC6A20, SLCO4C1, SLFN12, SLFN5, SLIT2, TAS2R19, TP53INP1, TSPAN1, ZFY, ZNF260, ZNF525
Column: 43556_2026_551_MOESM2_ESM.xlsx-S6-Unnamed_46

Genes (16): PDK4, SCEL, SDR16C5, SLC1A3, SLFN5, SMARCA1, SORL1, SULF2, SYTL2, TLR6, TSPAN1, TSPAN12, TXNIP, ZNF502, ZNF716, ZNF718
Column: 43556_2026_551_MOESM2_ESM.xlsx-S6-Unnamed_47

Genes (14): PLA2G2A, SDR16C5, SEMA3A, SMARCA1, SPESP1, SPINK5, STRIT1, SYTL5, TAS2R19, TM4SF20, TNFRSF11B, TXNIP, ZNF260, ZNF880
Column: 43556_2026_551_MOESM2_ESM.xlsx-S6-Unnamed_48

Genes (11): PLXDC2, SEMA3A, SESN3, SULF2, SYTL5, TACSTD2, TCEA3, TMEM45B, TNFSF15, TXNIP, USP17L15
Column: 43556_2026_551_MOESM2_ESM.xlsx-S6-Unnamed_49

Genes (10): SDR16C5, SEMG1, SPESP1, TC2N, TMEM45B, TNFSF15, TP53INP1, TRPM6, ULBP1, ZBTB20
Column: 43556_2026_551_MOESM2_ESM.xlsx-S6-Unnamed_50

Genes (11): SEMA3A, SERPINB5, SYTL5, TCEAL9, TLCD5, TPTE, TSPAN1, TXNIP, ULBP1, USP17L15, ZNF506
Column: 43556_2026_551_MOESM2_ESM.xlsx-S6-Unnamed_51

Genes (11): SERPINI1, SLAMF6, TMEM45B, TNMD, VEPH1, VIP, VN1R4, ZNF134, ZNF284, ZNF525, ZNF704
Column: 43556_2026_551_MOESM2_ESM.xlsx-S6-Unnamed_52

Genes (10): SESN3, SLC28A3, TP53INP1, TSPAN1, ZBTB20, ZNF134, ZNF260, ZNF268, ZNF705D, ZNF716
Column: 43556_2026_551_MOESM2_ESM.xlsx-S6-Unnamed_53

Genes (9): SLC28A3, SMAD4, TSPAN1, ZNF22, ZNF419, ZNF462, ZNF480, ZNF506, ZNF716
Column: 43556_2026_551_MOESM2_ESM.xlsx-S6-Unnamed_54

Paper: PMC13507031 (part 2 of 2)
